Paper: PMC7444329
Gene lists read by software from the paper's tables and supplementary files (Rummagene). Names were converted to human gene symbols, whatever the organism studied; row order is not kept.

Column: etm-20-04-3174.nxml--Gene
Caption: were synthesized by Sangon Biotech Co., Ltd., and the primer sequences are listed in **Table I**  List of primers used for reverse transcription quantitative PCRGAPDHOPGRANKLSOSTOCN
Genes (5): BGLAP, TNFSF11, SOST, TNFRSF11B, GAPDH
